Paper: PMC3829861
Source: Rummagene, which extracts columns of genes from supplementary tables. Genes are given as human symbols even where the study used another organism, and not in the table's order.

Column: pone.0079648.s004.docx-0-Symbol
Caption: involved in cellular activity in astrocytes. This library included siRNAs for 212 phosphatase genes [**Table S1**]  List of phosphatases in the siRNA library. (DOCX)  Click here for additional data file
Genes (161): PPP1R13B, PHLPP2, MTMR9, SLC37A4, CDC25C, PPM1M, ALPP, DUSP21, PTPN21, ACP5, PTPN2, HACD3, PPP6C, PLPP6, PPP2R5C, PTPRG, MTMR8, MTM1, PPFIA4, MTMR6, INPP5J, PPM1F, PPP3R2, PPP1R3B, PPP1R1C, ENPP3, PPP2CB, PTPDC1, INPP5F, DUSP22, CDKN1C, PTPRE, DUSP11, PPM1G, PHLPP1, DUSP14, ALPI, PPP1R15B, PPP1CA, PDPR, PPP5C, LHPP, CTDSPL2, PPFIA2, PPP2R2C, IMPA1, ENPP5, PTP4A3, PTPRR, PHOSPHO2, PPP1R3A, PPP2R5E, ALPL, DUSP19, PPP4C, PTPRB, TNS2, MINPP1, PTPRA, PSTPIP2, CDKN1A, PPM1L, PPP1R3C, PTPN18, PTPN5, ENPP2, PPP1R12A, PLPP4, FCRL2, PTPRO, PDP1, G6PC3, PPP1R12B, PTPRF, MTMR3, MTMR12, PDP2, PTPN14, PTPMT1, PPM1K, PTPRN, CTDSP2, PTPN4, ENPP1, PTPRJ, DUSP3, HACD4, INPP1, PPM1B, SNAP23, PPP2R5A, PPP1R1B, PTPRS, PMPCA, ACP6, PPP2R1A, INPP4B, PTPRK, CTDP1, INPP5K, PPFIA1, PTPN22, FBP2, PPP4R2, PPP1R11, DUT, CDKN1B, PPP2R3A, PPP3CB, DUSP6, PTPRU, PPP4R1, PTEN, PPM1D, PPM1J, PPM1H, PTPN9, PPME1, PPEF1, PPP1R3D, FBP1, PPP1CC, PTPN6, DUSP16, PTPN11, PTPRD, PTPN13, PTPN1, ACP2, PPM1A, SBF1, PTPN7, PPP1R15A, PPEF2, PTPN20, INPP5B, PNKP, MTMR2, PPP1R12C, PPP1R1A, DUSP18, ILKAP, ENPP4, PPP1CB, PPTC7, PPP2R2B, PTPN3, RNGTT, HACD1, DUSP10, PPP2R2D, ACP4, PTPN23, ACP3, PHOSPHO1, PPP2R5D, CDC25A, PPP3CC, PPP3CA, INPPL1, PPP1R10

Column: pone.0079648.s005.docx-0-NAME
Caption: to significant decreases (>100x reduction of HSV-1 replication) in virus infection efficiency [Fig.S3 and **Table S2**]  Normalized virus titers for RNAi screening. (DOCX)  Click here for additional data file
Genes (160): PTPRS, PPFIA2, PTPRG, DUSP21, INPP4B, PMPCA, PPP2R2D, MTMR12, TNS2, FCRL2, DUSP18, ENPP5, PPME1, MTMR9, PPP1R3D, PPP2CB, PPM1G, ENPP4, DUT, ACP3, FBP2, PPEF1, DUSP19, SBF1, PPP6C, ENPP1, PLPP6, PTPN18, DUSP22, PPP1R1B, PDP1, PPP3CC, PPM1K, PLPP4, PTPN6, PTPRE, PPP1R15A, MTMR8, PTPN13, PPP3CA, PTPRA, INPP5K, PHLPP2, PTPN5, PTPRD, INPPL1, HACD4, DUSP10, PPP1CC, DUSP16, PTP4A3, PTPRF, PPEF2, RNGTT, SNAP23, PTPN21, MTM1, PHOSPHO1, PTPN3, PPP1R11, CTDSP2, CTDP1, MTMR2, PTPRB, ALPL, PPFIA1, PPM1L, CDKN1B, PPP3CB, PPP2R3A, PTPN9, PPP2R5A, DUSP3, INPP5B, PTPN2, PHLPP1, PPP5C, PPM1H, CDKN1A, CDC25A, MTMR3, DUSP11, PPP1R3B, IMPA1, G6PC3, ACP5, CDC25C, ENPP3, INPP5J, PTPRN, LHPP, PPM1J, PPM1F, PTPRO, ALPP, DUSP6, PTPN22, HACD1, PPP1R12B, FBP1, PTPN4, PPP4C, PTPDC1, PPP1R12C, SLC37A4, PTPRU, PPP1R12A, PPP4R2, PPP4R1, PTPN7, PTPRJ, PPP1R3A, PDPR, PTEN, PPP2R2C, PTPN23, PPM1M, PTPRK, PPP2R1A, PPP1CB, PTPMT1, PPTC7, PPP2R5E, PTPN20, PSTPIP2, PNKP, ACP6, PPP1R13B, PPP1R10, PDP2, CDKN1C, PPP2R5C, CTDSPL2, DUSP14, PHOSPHO2, ENPP2, PPP2R2B, PTPN11, PPFIA4, PPP1R1A, PPP1CA, ACP4, PTPRR, INPP5F, ALPI, PPP1R1C, PTPN1, INPP1, PPM1D, PPP2R5D, PPP3R2, PTPN14, MTMR6, ACP2, PPP1R15B, PPM1B, MINPP1, HACD3, PPP1R3C, ILKAP
